Paper: PMC10053618 (part 3 of 10)
Gene lists read by software from the paper's tables and supplementary files (Rummagene). Names were converted to human gene symbols, whatever the organism studied; row order is not kept.

Column: 13073_2023_1169_MOESM3_ESM.xlsx-Table_S19-Unnamed_4
Genes (2244): A4GALT, AAK1, AARS2, ABCA13, ABCA9, ABCB8, ABCC3, ABCF3, ABHD14A, ABHD14B, ABHD3, ABHD5, ABI1, ABLIM1, ABLIM3, ABTB3, ACAD11, ACAD8, ACADSB, ACAP2, ACBD4, ACBD5, ACBD6, ACD, ACE, ACOT11, ACOX1, ACR, ACRBP, ACSBG1, ACSF2, ACSL1, ACSS3, ACTR2, ACTR3, ACVR2B, ACVRL1, ADAM10, ADAM12, ADAM9, ADAMTS10, ADAMTS14, ADAMTSL2, ADAR, ADARB1, ADCK2, ADCY1, ADCY3, ADD2, ADGRA2, ADGRA3, ADGRB3, ADGRG1, ADORA3, ADRA2A, ADRB1, AFAP1L1, AFG3L2, AFMID, AFTPH, AGFG2, AGO4, AGPAT1, AGTPBP1, AIF1L, AIFM2, AJAP1, AKAP12, AKAP19, AKIP1, AKIRIN1, AKIRIN2, AKR1B1, ALDH1L2, ALG12, ALMS1, ALOX12, ALOX15B, ALPK2, ALS2CL, AMD1, AMIGO1, AMPH, ANAPC13, ANKRD13A, ANKRD13B, ANKRD16, ANKRD23, ANKRD35, ANKRD39, ANKRD50, ANKRD52, ANKRD55, ANKRD65, ANO10, ANO6, ANO8, ANXA3, ANXA5, ANXA6, AOC2, AOC3, AP3S1, AP3S2, APAF1, APBA2, APBA3, APBB1, APH1B, APLP2, APMAP, APOL1, APP, APPL1, APRT, AQP7, AREL1, ARF3, ARFGEF3, ARFIP1, ARFRP1, ARG2, ARHGAP18, ARHGAP19, ARHGAP24, ARHGAP29, ARHGEF15, ARHGEF17, ARHGEF5, ARID4A, ARID4B, ARL10, ARL2BP, ARMC3, ARMC9, ARMH4, ARNT2, ARPC2, ARPC3, ARPC4, ARPIN-AP3S2, ARPP21, ARRDC4, ASAH1, ASAP2, ASB2, ASCL2, ASIC1, ASPSCR1, ATAD3A, ATAD3C, ATF4, ATF6, ATG2A, ATG3, ATN1, ATP10A, ATP11B, ATP5F1E, ATP5PB, ATP6V0E1, ATP6V0E2, ATP6V1B2, ATP6V1D, ATP7B, ATP8A2, ATP8B2, ATXN10, ATXN7L3B, AUTS2, AVPR1A, AXIN2, AZI2, AZIN1, AZIN2, AZU1, B2M, B4GALT4, B4GALT5, B4GAT1, BACH1, BACH2, BAG2, BAG3, BAHD1, BAZ1A, BAZ2B, BCAR3, BCL2A1, BCL2L13, BCL2L2, BCL7A, BCL7C, BCR, BDNF, BEND5, BICC1, BIN1, BIRC2, BIVM, BLOC1S6, BLTP3B, BLZF1, BMAL1, BMAL2, BMERB1, BMPER, BMPR1A, BNIP2, BPI, BPNT1, BRAP, BRF1, BRI3, BRK1, BROX, BST1, BTBD10, BTN2A1, BTNL9, BTRC, C12orf60, C17orf75, C18orf32, C19orf33, C1D, C1GALT1, C1S, C1orf115, C1orf198, C1orf21, C1orf35, C3orf52, C4BPA, C6orf62, C8orf88, C9orf72, CA8, CABIN1, CACHD1, CACNA1C, CACNA1H, CACNA1I, CACNG8, CADM2, CALD1, CALHM5, CALM2, CALM3, CAMKK1, CAMKK2, CAMP, CAMTA1, CAP1, CAPN11, CAPN2, CAPN5, CAPN7, CAPZA1, CAPZA2, CARD16, CARD6, CARMIL3, CARS2, CASP1, CASP8, CASTOR1, CAVIN1, CAVIN2, CBFA2T2, CBFB, CBLN3, CBS, CBX5, CC2D1B, CC2D2B, CCDC142, CCDC159, CCDC180, CCDC186, CCDC28A, CCDC3, CCDC34, CCDC47, CCDC71L, CCDC82, CCDC85C, CCDC89, CCL23, CCN2, CCNDBP1, CCNE2, CCNI2, CCNY, CCP110, CCPG1, CCR3, CCR5, CD160, CD200, CD200R1, CD27, CD2AP, CD302, CD36, CD40, CD46, CD55, CD7, CD81, CDA, CDC14A, CDC40, CDC50B, CDC5L, CDH5, CDH6, CDK19, CDK4, CDKN1C, CDKN2B, CDO1, CDPF1, CDR2, CDS1, CDV3, CEACAM19, CEACAM6, CEACAM8, CELSR2, CELSR3, CENPT, CENPV, CENPW, CEP112, CEP15, CEP162, CEP170B, CEP19, CEP41, CEP68, CERCAM, CERT1, CFAP161, CFAP68, CFH, CFLAR, CHAC2, CHCHD6, CHD1, CHD1L, CHD6, CHL1, CHLSN, CHMP1B, CHMP3, CHMP4C, CHMP5, CHMP7, CHPF, CHST14, CHSY3, CHUK, CHURC1, CIRSR, CISD1, CKAP4, CKLF, CLCC1, CLCN3, CLDND1, CLEC1B, CLIC1, CLIP4, CLTCL1, CLU, CMTM2, CMTM4, CMTM5, CMTM6, CMTM7, CNBP, CNEP1R1, CNN1, CNN3, CNNM1, CNR2, CNTLN, COA7, COASY, COCH, COL11A2, COL17A1, COL24A1, COL4A1, COL5A1, COL6A1, COLGALT2, COLQ, COP1, COPZ2, COQ10B, COQ2, CORO1B, COXFA4L2, CPA5, CPEB3, CPED1, CPLANE1, CPNE4, CPNE8, CPSF2, CPT1A, CREB3L1, CRTC3, CRY2, CRYBG3, CRYL1, CRYZL1, CSDE1, CSGALNACT2, CSNK1A1, CSNK1G3, CSTA, CTBP2, CTDSPL, CTNNA3, CTSA, CTSG, CTSL, CTSS, CTTN, CUL1, CUL3, CWC25, CX3CR1, CXCL5, CXXC4, CYB561, CYB5R1, CYB5R2, CYB5R4, CYP27A1, CYP2J2, CYP7B1, CYRIB, DAB2, DAB2IP, DAGLA, DBNDD2, DCAF16, DCAF4, DCAF4L1, DCAF6, DCBLD2, DCHS1, DCP2, DCPH1, DCTD, DCTN4, DDAH1, DDHD2, DDIAS, DDR1, DDX31, DDX43, DDX47, DDX54, DDX56, DDX60, DECR2, DEFA1, DEFA3, DEFA4, DENND11, DENND1B, DERA, DET1, DHRS3, DHRS7, DHX30, DIDO1, DIP2C, DIPK1A, DIPK2A, DIS3L, DLGAP2, DMRTA1, DMWD, DMXL2, DNAAF10, DNAH14, DNAJA1, DNAJC3, DNAJC30, DNAJC5, DNM3, DNPEP, DNTTIP1, DOCK1, DOCK6, DOCK7, DOCK9, DPH3, DPYD, DR1, DRAXIN, DRG2, DROSHA, DSC2, DSCAML1, DSEL, DST, DTX3L, DTX4, DUOX2, DUSP16, DUSP5, DVL1, DVL2, DYNC1LI1, DYNC2H1, DYNLT1, DYRK1A, DYRK2, DYSF, E4F1, EBF4, ECE1, ECPAS, ECT2, EDAR, EEF1A2, EEF1AKMT1, EEF2K, EEIG1, EFCC1, EFHD1, EGF, EGFL7, EGLN1, EHD2, EHD3, EHHADH, EID3, EIF1B, EIF2AK1, EIF2AK2, EIF2D, EIF4G2, EIF4G3, ELANE, ELOVL3, ELOVL7, ENDOD1, ENO2, ENPP2, ENPP3, ENTPD2, ENTPD6, ENTPD7, EPAS1, EPHA1, EPHA4, EPHB3, EPHB4, EPM2A, EPPK1, ERFE, ERG, ERGIC1, ERGIC2, ERI3, ESAM, ESM1, ESYT1, ETF1, ETFA, ETS1, EVL, EXD2, EXD3, EXOC1, EXOC6B, EXT2, EXTL3, F13A1, F2RL3, FAHD2B, FAM124B, FAM13A, FAM149B1, FAM151B, FAM174A, FAM20B, FAM217B, FAM219B, FAM86B1, FAM89A, FAM8A1, FANCC, FAR1, FASTK, FBF1, FBLN7, FBN1, FBXL3, FBXL5, FBXO2, FBXO38, FBXO44, FBXW10B, FBXW2, FBXW4, FEM1C, FER, FERMT2, FFAR3, FGD6, FGF2, FGFR2, FGL2, FHAD1, FHIP2A, FHIP2B, FHL2, FIGNL2, FILIP1L, FKBP9, FLNB, FLT3LG, FLT4, FMNL2, FMNL3, FMO5, FMOD, FOSL2, FOXN3, FPGS, FPGT, FPR3, FRAS1, FRAT2, FRMD3, FTH1, FTO, FXN, FXYD1, FXYD2, FXYD7, FZD6, G0S2, GABRB2, GABRB3, GAL3ST4, GALK2, GALM, GALT, GAMT, GARIN5A, GAS2L1, GASK1B, GATA2, GATD1, GBA1, GCA, GCN1, GCNT4, GCSAM, GDE1, GDF7, GDPD5, GET1, GFRA2, GGH, GIMAP5, GINS1, GIPC1, GIT2, GLB1L, GLB1L2, GLCE, GLDN, GLI4, GLMP, GLT8D2, GMPR2, GNA13, GNAI1, GNAI3, GNAS, GNAZ, GNB4, GNE, GNG10, GNG11, GNG2, GNG7, GOLGA6L4, GOLGA7B, GOLGA8M, GOLGA8N, GOLGA8O, GOLGA8R, GOLIM4, GOLM1, GOLM2, GORASP2, GOSR2, GP1BA, GP5, GP6, GP9, GPA33, GPANK1, GPR137B, GPR150, GPR155, GPR157, GPR18, GPR27, GPR85, GPRC5C, GPSM1, GPX7, GRAMD2B, GRAP, GRB2, GREB1, GRIK4, GRN, GRPEL2, GRTP1, GSK3B, GSKIP, GSTM2, GSTM4, GSTO1, GSTP1, GTF2B, GTPBP1, GTPBP3, GUCY1A1, GUCY1B1, GYG1, GZMK, H1-6, H2AC6, H2AZ1, H2BC12, H2BC21, H3-3A, H3-7, H3C6, H4C15, HACD3, HACD4, HADH, HAPSTR1, HBG2, HBP1, HDAC11, HDC, HEBP2, HEMK2, HENMT1, HERC2, HERC5, HERPUD2, HES1, HEXIM2, HEY1, HGSNAT, HHAT, HIC2, HID1, HIP1R, HKDC1, HLCS, HMGB2, HNRNPK, HOPX, HORMAD1, HOXA1, HOXA10, HOXA9, HOXB2, HOXB4, HOXC4, HPS4, HRAS, HRH4, HSBP1, HSD17B11, HSDL2, HSF2, HSPA12A, HSPA1A, HSPA1L, HSPE1-MOB4, HSPG2, HTATIP2, HTRA1, HUNK, HYCC2, IBA57, ICA1L, ID3, IDO1, IFFO2, IFI16, IFI27, IFI44, IFI44L, IFI6, IFIH1, IFIT1, IFIT2, IFIT3, IFIT5, IFNAR1, IFNGR1, IFNGR2, IFRD1, IFT22, IGF1, IGF2R, IGFBP2, IGFBP3, IGSF8, IKBIP, IL11RA, IL15, IL17RE, IL18RAP, IL1R1, IL34, IL6ST, ILK, ILKAP, INAFM2, INHBA, INO80E, INPP4B, INPP5E, INTS5, INVS, IPMK, IRAK3, IRF2BP1, ISL2, ISM1, ISY1, ITCH, ITFG1, ITGA1, ITGA2, ITGA2B, ITGA6, ITGB1, ITGB3, ITGB4, ITGB5, ITGB8, ITM2B, ITPKB, JADE2, JAM3, JHY, JMJD4, JMJD7, KALRN, KANK1, KANSL1L, KAT14, KAZN, KBTBD12, KBTBD7, KCMF1, KCNA3, KCNC4, KCND3, KCNE3, KCNH2, KCNH3, KCNIP2, KCTD2, KCTD20, KCTD21, KCTD7, KDELR3, KDM1A, KDM1B, KDM2B, KDM7A, KDR, KIAA0232, KIAA0513, KIAA0825, KIAA1191, KIAA1217, KIDINS220, KIF1B, KIF2A, KIF3C, KIF5B, KITLG, KL, KLC2, KLF11, KLF14, KLHL12, KLHL22, KLHL25, KLHL29, KLHL3, KLHL36, KLHL42, KLHL6, KLHL8, KPNB1, KRABD3, LAMA4, LAMTOR1, LAMTOR3, LAMTOR4, LAMTOR5, LAPTM4B, LARGE2, LARP1B, LAX1, LBH, LBR, LCMT2, LCN2, LDB2, LDLRAD4, LDLRAP1, LEMD2, LENG8, LEP, LEPR, LEPROT, LETM1, LGALSL, LHFPL6, LIG4, LILRA5, LILRB5, LIMS1, LIMS2, LIN54, LIN7A, LINGO2, LIPC, LIPN, LIPT2, LMBRD1, LMBRD2, LMF1, LMNB1, LMO2, LMO4, LMTK2, LOC122539214, LOC124904411, LOC128125822, LONRF2, LOXL1, LPIN1, LPL, LRFN3, LRIF1, LRP11, LRP1B, LRP5, LRRC14, LRRC2, LRRC32, LRRC41, LRRC49, LRRC75A, LRRC75B, LRRC8C, LRRCC1, LRRK2, LRRN3, LSM1, LSMEM1, LTA4H, LTAP1, LTBP1, LTBP3, LTC4S, LTF, LTO1, LY6G6F, LY96, LYRM9, LYSMD4, LYST, LZTFL1, LZTS2, MACF1, MACROD1, MACROD2, MAFB, MAGEF1, MAGI2, MAGI3, MAK, MALL, MAML2, MAN1C1, MANSC1, MAP1A, MAP1B, MAP1LC3B, MAP2K4, MAP3K1, MAP3K2, MAP3K6, MAP3K7CL, MAP7, MAP9, MAPK1, MAPK14, MAPK3, MAPK9, MAPKAPK2, MARCHF7, MARCHF9, MARK3, MAT2B, MBD2, MBD3, MBTPS1, MCAM, MCEMP1, MCL1, MCM4, MCMBP, MCU, MCUR1, MDM2, ME2, MED10, MEGF9, MEIS1, MELTF, MEOX1, MESD, MESP1, METRN, METTL16, METTL24, METTL2A, METTL9, MFGE8, MGAT3, MGLL, MIA2, MIB1, MICU1, MICU2, MICU3, MIEF1, MIER1, MINDY3, MINDY4, MIPEP, MIPOL1, MIS18BP1, MLXIPL, MMADHC, MME, MMP1, MMP14, MMP19, MMP28, MMP8, MMRN1, MNDA, MOB1A, MOB1B, MORC2, MORC3, MORF4L1, MPEG1, MPI, MPIG6B, MPL, MPO, MPPED2, MPRIP, MPZL2, MPZL3, MRFAP1L2, MRI1, MROH7, MRPL43, MRPL44, MRPS14, MRPS2, MRTFB, MS4A2, MS4A4A, MSH6, MSL1, MSRB1, MSRB2, MT1E, MT1F, MT1X, MTA1, MTA3, MTARC1, MTF1, MTHFS, MTIF2, MTMR10, MTMR3, MTMR6, MTPN, MTRES1, MTRFR, MTURN, MTX1, MUC16, MUTYH, MVB12B, MX1, MX2, MXD1, MXRA8, MYL4, MYL6, MYL9, MYLK, MYO10, MYO18B, MYO1B, MYO1D, MYO6, MYOM2, MYSM1, MYZAP, MZT2A, N4BP1, NAALAD2, NAB1, NACC2, NADK, NAE1, NAF1, NAMPT, NAPG, NAT1, NAV1, NAV2, NAXE, NBN, NBPF1, NBPF11, NBR1, NCALD, NCAPG, NCKAP1, NCKAP5, NCOA4, NDC80, NDEL1, NDFIP1, NDRG2, NDST1, NDUFB3, NDUFB5, NDUFB6, NECAB3, NECTIN1, NEDD4L, NEFH, NEFL, NEGR1, NEIL2, NEK7, NET1, NEU1, NEURL1B, NEXN, NFATC1, NFIB, NFU1, NFXL1, NHLRC3, NHLRC4, NID1, NINL, NKAPL, NKX3-1, NLK, NLRP2, NME7, NMI, NMNAT3, NMT2, NNT, NOG, NOL9, NOP10, NOP56, NOS3, NOSIP, NOTCH3, NOTCH4, NOVA1, NPAS2, NPHP1, NPIPA1, NPTXR, NR2F2, NR2F6, NRAS, NRBF2, NRDC, NRG2, NRG4, NRGN, NRN1, NRP1, NRP2, NRXN2, NSD2, NSUN3, NT5C2, NT5C3A, NT5C3B, NT5E, NT5M, NTM, NTNG1, NUB1, NUDCD3, NUFIP2, NUMB, NUP205, NUP214, NUP50, NUP85, NYAP1, NYNRIN, OAS1, OAS3, OASL, OAZ1, OBSCN, OBSL1, OCIAD2, ODC1, OGFRL1, OLAH, OLFM1, OLFM2, OLFM4, OLIG2, OR2C3, OR7D2, OS9, OSBPL11, OSBPL2, OSBPL6, OSBPL8, OSBPL9, OSGIN2, OSTF1, OSTM1, OTX1, OXSR1, P2RX1, P2RY1, P2RY12, P2RY14, P3H1, P3H4, PACRG, PACSIN2, PAFAH1B2, PAIP2, PANK2, PANX1, PAPPA2, PAQR7, PAQR8, PARD3, PARP14, PARP9, PARVA, PARVB, PASK, PATJ, PATL1, PAWR, PAXIP1, PBX2, PCBD2, PCBP4, PCDH1, PCDH18, PCDHGA10, PCDHGA3, PCDHGB7, PCED1A, PCGF2, PCLO, PCMT1, PCMTD1, PCNT, PCOLCE2, PCSK6, PDCD10, PDCD7, PDE12, PDE3A, PDE5A, PDE8A, PDE9A, PDGFA, PDGFB, PDGFC, PDGFRB, PDK4, PDLIM1, PDRG1, PDZD2, PEAR1, PEBP1, PELI1, PELI2, PELI3, PES1, PEX5, PF4, PF4V1, PFDN5, PGAM1, PGAP4, PGD, PGM2, PHC1, PHC2, PHF10, PHF20L1, PHF21A, PHF5A, PHLDA1, PHLDB1, PI15, PICALM, PIERCE2, PIEZO1, PIEZO2, PIGB, PIGO, PIGP, PIH1D1, PIK3C2B, PIK3CA, PIK3IP1, PINLYP, PIP4K2B, PIP4P2, PITPNA, PJVK, PKD1, PKN2, PKN3, PKP3, PLA2G12A, PLA2G4A, PLA2G4F, PLAAT1, PLBD1, PLCB4, PLCE1, PLCG1, PLCL2, PLD1, PLEKHA7, PLEKHA8, PLEKHG5, PLEKHM3, PLLP, PLOD2, PLPP7, PLPPR4, PLSCR1, PLSCR3, PLXDC1, PLXDC2, PLXNA1, PLXNB1, PNMA1, PNMA2, PNMA8B, PNPLA8, POGLUT3, POLA2, POLB, POLD2, POLR1A, POLR2H, POLR2K, POLR3E, POLR3H, POMC, POMGNT1, POMT1, POU6F1, PPBP, PPFIA3, PPIAL4G, PPID, PPIE, PPM1E, PPP1R12A, PPP1R12B, PPP1R15A, PPP1R3E, PPP2R2A, PPP2R3C, PPP2R5A, PPP3CA, PPP3R1, PPP4R2, PRAG1, PRDM5, PRDX5, PRICKLE2, PRKAA1, PRKACA, PRKAR1A, PRKAR2B, PRKG1, PRKN, PRKRA, PRMT7, PRNP, PROS1, PRPH2, PRRT2, PRRT4, PRSS21, PRTFDC1, PRTN3, PRUNE1, PRXL2A, PSAP, PSEN1, PSENEN, PSKH1, PSMA4, PSMD13, PSMD14, PSMD4, PSME2, PSME3, PTCRA, PTDSS2, PTEN, PTGDR2, PTGDS, PTGES3L, PTGFRN, PTGR1, PTGS1, PTK7, PTP4A1, PTP4A2, PTPN12, PTPN18, PTPRN2, PTPRS, PURG, PVR, PXDC1, PXDN, PXDNL, PXK, PXMP4, PYGL, QKI, QPCT, QTRT1, R3HCC1L, RAB10, RAB11A, RAB11FIP3, RAB11FIP5, RAB13, RAB1A, RAB21, RAB24, RAB27A, RAB27B, RAB2A, RAB31, RAB32, RAB33B, RAB37, RAB39A, RAB3D, RAB40B, RAB5A, RAB5IF, RAB7A, RAB8A, RAB8B, RAC1, RAD51D, RAD54L2, RAF1, RAI1, RALB, RALBP1, RAMAC, RAMP3, RANBP9, RANGRF, RAP1B, RAP2A, RARG, RB1, RB1CC1, RBBP5, RBBP8, RBFOX2, RBM17, RBM20, RBM44, RBM45, RBP7, RBPMS2, RCAN3, RCBTB2, RCC1L, RCHY1, RECK, RECQL, REEP3, RELN, REPIN1, REPS1, RESF1, RETREG1, RFPL2, RFTN1, RFXAP, RGMA, RGMB, RGPD5, RGPD6, RGS2, RGS6, RHOBTB1, RHOF, RHOT1, RICTOR, RIGI, RILPL2, RIMBP2, RIOK3, RIOX1, RIT1, RMDN2, RMI1, RMND5A, RMND5B, RNASE1, RNASE3, RNASEL, RNF11, RNF13, RNF130, RNF135, RNF141, RNF144A, RNF146, RNF149, RNF216, RNF6, ROBO1, ROCK2, ROGDI, ROR2, RPL14, RPL23A, RPL3L, RPLP2, RPS6KA2, RPS6KL1, RPUSD3, RRAGD, RRM1, RRM2B, RRP8, RSBN1L, RSU1, RTF2, RTKN, RTL10, RTN1, RTN2, RTN3, RTN4RL1, RUBCNL, RUFY1, RUFY2, RUSC1, RUSF1, RWDD2A, RWDD2B, S100A12, S100A6, S100A8, S100P, S100Z, S1PR1, S1PR2, SAMD1, SAMD14, SAMD8, SAMD9, SAMD9L, SARDH, SARM1, SASH1, SATB1, SAYSD1, SCAI, SCCPDH, SCLT1, SCMH1, SCML4, SCN1B, SCN4A, SCN7A, SCRN2, SCYL2, SDCBP, SDE2, SDF2, SDR39U1, SEC14L2, SEC14L5, SEC23B, SELENOM, SELENON, SELENOT, SELP, SEMA4C, SEMA4F, SEMA5A, SEMA7A, SEPSECS, SEPTIN1, SEPTIN10, SEPTIN5, SEPTIN8, SEPTIN9, SERINC1, SERINC3, SERINC5, SERP1, SERPINB1, SERPINB10, SERPINE2, SERPINH1, SESN1, SESN3, SETD4, SETD7, SF3A2, SF3B1, SF3B6, SFMBT1, SFRP1, SFT2D1, SFXN5, SGK2, SGSH, SGSM3, SH2D3A, SH3BGRL2, SH3GLB1, SH3GLB2, SH3PXD2B, SHC2, SHE, SHISA2, SHISAL2A, SHOC2, SHROOM1, SHROOM3, SIAE, SIGIRR, SIGLEC6, SIGLEC8, SIMC1, SIPA1L1, SIRAL1, SIX5, SKAP1, SKIL, SLAIN2, SLC12A3, SLC16A10, SLC16A11, SLC16A13, SLC22A1, SLC22A4, SLC22A5, SLC24A3, SLC24A4, SLC25A10, SLC25A24, SLC25A44, SLC25A45, SLC26A11, SLC26A5, SLC29A1, SLC2A4RG, SLC30A1, SLC33A2, SLC35A1, SLC35D1, SLC35D2, SLC37A3, SLC40A1, SLC44A1, SLC45A3, SLC4A1AP, SLC4A7, SLC5A5, SLC6A15, SLC71A2, SLC7A11, SLC7A6, SLC7A8, SLC8A3, SLC9A8, SLC9B2, SLCO4C1, SLFN12, SLFNL1, SLITRK5, SLU7, SMAD3, SMCHD1, SMIM35, SMPD3, SMPDL3A, SMTN, SNAP23, SNAP29, SNN, SNPH, SNTA1, SNX18, SNX22, SNX25, SNX3, SNX9, SORBS2, SORBS3, SOS2, SOX8, SP1, SP3, SPACA9, SPARC, SPAST, SPATA1, SPATA7, SPDYC, SPEF2, SPEG, SPHK1, SPNS3, SPOCK1, SPON1, SPON2, SPOPL, SPPL2A, SPRY1, SPRY2, SPSB2, SPX, SQOR, SRBD1, SRD5A3, SRGAP1, SRGAP2B, SRGN, SRM, SRPK1, SRSF8, SRXN1, SSH2, SSX2IP, ST3GAL1, ST6GAL1, ST6GALNAC1, ST6GALNAC2, ST6GALNAC6, ST8SIA5, STAC, STAM2, STARD3NL, STEAP4, STING1, STK38, STMN3, STOM, STON2, STRIP2, STUM, STX10, STX11, STX7, STXBP3, SUCNR1, SUCO, SUMO1, SUN1, SUOX, SUPT20H, SUPT4H1, SUSD1, SUSD3, SUZ12, SYCE1, SYCP1, SYF2, SYNE3, SYNJ1, SYNM, SYNPO, SYPL1, SYTL2, TAB1, TAB2, TADA3, TAF12, TAF13, TAF6L, TAF7, TANK, TARS3, TAS2R60, TATDN2, TAX1BP1, TAX1BP3, TBC1D1, TBC1D12, TBC1D14, TBC1D8, TBCD, TBK1, TBL2, TC2N, TCAF1, TCEA3, TCF12, TCTN2, TCTN3, TDP2, TDRD3, TDRD7, TDRP, TEAD2, TENT4A, TENT5A, TESPA1, TFAP4, TFDP2, TFPI, TGFB1I1, TGFB2, TGFB3, TGIF1, THAP10, THAP3, THBS1, THRA, TIGD5, TIPE1, TJP1, TJP2, TK2, TLCD2, TLCD3A, TLE3, TLN1, TLR4, TM9SF2, TMBIM4, TMCC1, TMCC3, TMCO1, TMED4, TMED7-TICAM2, TMEM109, TMEM117, TMEM132E, TMEM167A, TMEM167B, TMEM170B, TMEM177, TMEM200A, TMEM201, TMEM204, TMEM25, TMEM272, TMEM273, TMEM33, TMEM38B, TMEM40, TMEM44, TMEM50A, TMEM50B, TMEM59, TMEM62, TMEM63A, TMEM8B, TMIE, TMPRSS4, TMTC1, TMX1, TNFRSF10A, TNFSF10, TNFSF4, TNIK, TNNC2, TNPO3, TOB1, TOM1L1, TOP1, TOPORS, TOR1B, TP53I13, TP53I3, TPCN1, TPD52L2, TPM1, TPM4, TPMT, TPO, TPST1, TRAF5, TRAFD1, TRAPPC1, TRAPPC2B, TRAPPC3L, TREML1, TRHDE, TRIM2, TRIM21, TRIM22, TRIM27, TRIM28, TRIM38, TRIM47, TRIM6, TRIM61, TRIM68, TRIM73, TRIO, TRIP4, TRIP6, TRIQK, TRMT9B, TSC22D1, TSEN34, TSG101, TSHZ3, TSLIG3B, TSPAN15, TSPAN9, TSPYL5, TTC19, TTC33, TTC34, TTC39C, TTC9, TTLL7, TUBA8, TUBB1, TUBB6, TUBGCP4, TUSC3, TUT7, TVP23B, TWIST2, TXN, TXNRD3, TYMP, TYSND1, UBA3, UBE2D3, UBE2E2, UBE2E3, UBE2F, UBE2G2, UBE2K, UBE2R2, UBE2W, UBE4B, UBIAD1, UBLCP1, UBN1, UBOX5, UBQLN4, UBR2, UBXN2A, UBXN2B, UBXN7, UCHL1, UCKL1, UGCG, UGGT2, ULK2, UNC13B, UNK, UQCC1, UQCRB, URGCP, USF1, USP15, USP18, USP20, USP25, USP3, USP36, USP4, USP5, USP8, UXS1, VAMP3, VAMP5, VAPA, VAT1, VCL, VCPIP1, VCPKMT, VEGFC, VENTX, VEPH1, VIL1, VIPR1, VIPR2, VMAC, VMP1, VNN2, VPS13B, VPS41, VPS4A, VPS4B, VPS51, VRK2, VSTM4, VTA1, VWA5A, VWCE, VWF, WAC, WARS1, WASF3, WASHC2A, WASHC4, WBP1L, WBP4, WDFY1, WDR17, WDR26, WDR48, WDR5, WDR86, WFDC1, WNK2, WNT10A, WNT5B, WNT7A, WSB2, WSCD2, WTAP, WTIP, WWOX, XPNPEP1, XRCC3, XRCC4, XRCC5, XRN2, YBEY, YEATS2, YIPF1, YIPF2, YOD1, YPEL5, YTHDF3, YWHAE, YWHAH, YWHAZ, ZBED3, ZBED6, ZBTB18, ZBTB25, ZBTB34, ZBTB38, ZBTB39, ZBTB4, ZBTB42, ZBTB45, ZC2HC1C, ZC3H11A, ZC3H14, ZCCHC17, ZDHHC1, ZDHHC11B, ZDHHC17, ZDHHC20, ZDHHC24, ZFAND3, ZFP14, ZFP28, ZFP30, ZFP82, ZFP90, ZFYVE16, ZFYVE9, ZIK1, ZKSCAN4, ZKSCAN5, ZMPSTE24, ZMYND11, ZNF106, ZNF112, ZNF135, ZNF142, ZNF154, ZNF17, ZNF175, ZNF180, ZNF208, ZNF226, ZNF233, ZNF234, ZNF24, ZNF250, ZNF256, ZNF264, ZNF267, ZNF281, ZNF282, ZNF283, ZNF300, ZNF304, ZNF322, ZNF329, ZNF331, ZNF337, ZNF343, ZNF347, ZNF354C, ZNF358, ZNF366, ZNF382, ZNF385B, ZNF395, ZNF416, ZNF418, ZNF419, ZNF428, ZNF454, ZNF460, ZNF470, ZNF471, ZNF485, ZNF491, ZNF496, ZNF500, ZNF512B, ZNF514, ZNF516, ZNF517, ZNF518A, ZNF532, ZNF541, ZNF543, ZNF547, ZNF548, ZNF549, ZNF551, ZNF568, ZNF574, ZNF577, ZNF580, ZNF585B, ZNF599, ZNF606, ZNF607, ZNF609, ZNF623, ZNF625, ZNF649, ZNF662, ZNF677, ZNF70, ZNF71, ZNF726, ZNF727, ZNF74, ZNF747, ZNF76, ZNF771, ZNF774, ZNF790, ZNF814, ZNF83, ZNF84, ZNF853, ZNF862, ZNF875, ZNF880, ZNF891, ZNFX1, ZNRF1, ZNRF3, ZSCAN16, ZSCAN18, ZSCAN25, ZSCAN9, ZSWIM5, ZSWIM6, ZWILCH
